Source: Rummagene, which extracts columns of genes from supplementary tables. Genes are given as human symbols even where the study used another organism, and not in the table's order.

Genes (5): CYP2B6, DRD2, NOS3, PENK, VEGFA
Column: v1.xml-Table_2-Gene

Paper: PMC4098664
